Paper: PMC5835104
Gene lists read by software from the paper's tables and supplementary files (Rummagene). Names were converted to human gene symbols, whatever the organism studied; row order is not kept.

Column: Data_Sheet_1.docx-1-Supplementary_Table_2_RT2_Profiler_Array_Gene_Expression_Data
Caption: PBS before selected tissues (based on size of the embryo) were harvested (Supplementary Table **S1**)  Click here for additional data file
Genes (77): IFNAR1, IRAK4, IRF1, ITGB2, CCR8, IL5, TLR5, CXCR4, IL10, MAPK8, PTGS2, TRAF6, STAT1, CD80, MPO, CASP8, IL1B, RAG1, MBL2, CSF2, CD40, CCR4, NFKB1, CXCL8, IFNB1, NFKBIA, CCR5, LYZ, MX1, IL2, MAPK14, CD14, IL13, CD8A, JAK2, IL18, C3, IL6, CCL4, IL1R1, GATA3, JUN, CD4, STAT3, CRP, IRF6, NOD1, CD40LG, TICAM1, CAMP, CASP1, IRF7, SLC11A1, TLR7, CCL5, MYD88, LTF, TLR4, CD86, FASLG, IL15, IL4, TLR3, IFNGR1, LITAF, IFIH1, NLRP3, TLR6, FAS, CXCL12, MAPK1, STAT4, CCR6, LY96, C5AR1, IFNG, CD28
